Paper: PMC12214582
Gene lists read by software from the paper's tables and supplementary files (Rummagene). Names were converted to human gene symbols, whatever the organism studied; row order is not kept.

Column: 41598_2025_5107_MOESM4_ESM.pdf-4-Gene
Genes (6): GAPDH, CP, PSMD14, DIO3, AGO2, WTIP
